Paper: PMC6667884
Gene lists read by software from the paper's tables and supplementary files (Rummagene). Names were converted to human gene symbols, whatever the organism studied; row order is not kept.

Column: or-42-03-0973.nxml--Gene
Caption: in OSCC cell lines. Some of target genes are listed in Tables III and **IV**  Partial list of target genes of miR-543 predicted by miRDBFBXO34TBC1D1DMXL2ONECUT2NWD2MAPK1GPCPD1LIFRKLHL5PER3ANO5IL1AFMNL2TNFSF11PRKG1NR3C1CYB5R4BIRC6ING1BCL6B
Genes (9): CYB5R4, BCL6B, PRKG1, NR3C1, BIRC6, TNFSF11, ING1, CYP3A5, EIF1

Column: or-42-03-0973.nxml--Target_gene
Genes (16): EIF1, FBXO34, TNFSF11, SCP2, TMEM203, CYB5R4, TAF13, NANP, FBXO47, KIN, CEP15, SERPINI1, ING1, CYP3A5, FMNL2, PCBP1

Column: or-42-03-0973.nxml--Gene_symbol
Genes (20): CYB5R4, BIRC6, MAPK1, KLHL5, ONECUT2, ING1, DMXL2, FMNL2, PER3, IL1A, LIFR, NWD2, GPCPD1, TBC1D1, NR3C1, PRKG1, TNFSF11, BCL6B, ANO5, FBXO34
